Gene lists read by software from the paper's tables and supplementary files (Rummagene). Names were converted to human gene symbols, whatever the organism studied; row order is not kept.

Genes (14): S1PR2 CELSR2 PTAFR LPAR3 ADGRF5 ADRA2C PTH2R LGR6 CELSR1 CXCR4 SDHA ADGRG1 GPR183 F2R
Column: 13048_2024_1479_MOESM1_ESM.docx-0-Receptor_name; 13048_2024_1479_MOESM1_ESM.docx-2-Unnamed_0

Genes (45): TBXA2R GPR157 CELSR1 LPAR6 ADGRF5 HCAR1 PTH2R CXCR4 ADGRG2 ADGRG1 ADGRL2 S1PR2 ADGRA2 EDNRA ACKR3 C5AR2 F2R MC1R ADGRL1 SMO CELSR2 GPR34 LPAR3 GPR183 PTAFR CCR1 GPR82 LGR5 GPRC5C F2RL1 C5AR1 PTGIR ADGRE5 GPHRB ADRA2C GPRC5A LGR6 CYSLTR1 FPR3 LGR4 OPN3 CCR5 LPAR2 GPRC5B ADGRA3
Column: 13048_2024_1479_MOESM1_ESM.docx-1-Gene

Paper: PMC11282829
